Paper: PMC6488701
Gene lists read by software from the paper's tables and supplementary files (Rummagene). Names were converted to human gene symbols, whatever the organism studied; row order is not kept.

Column: 41598_2019_43105_MOESM1_ESM.docx-9-ACA
Caption: We encoded an 854 bytes-text file to DNA sequences (Fig. 2, Fig. **S1**)  Supplementary Information
Genes (8): AGA, ATM, CGA, FBN2, GCA, ITGA2B, PCYT1A, TBX1

Column: 41598_2019_43105_MOESM1_ESM.docx-9-AAT
Caption: We encoded an 854 bytes-text file to DNA sequences (Fig. 2, Fig. **S1**)  Supplementary Information
Genes (7): AGT, CAT, FLVCR2, GLYAT, QPCT, TAT, UGT8
